Paper: PMC11703275
Gene lists read by software from the paper's tables and supplementary files (Rummagene). Names were converted to human gene symbols, whatever the organism studied; row order is not kept.

Column: media-1.pdf-12-Taqman
Genes (23): DLX6, NKX2-1, POU5F1, FOXG1, SLC6A1, LHX6, EMX1, GSX2, DLX5, GAPDH, PPP1R1B, NR2F2, GLS, DLX2, SYN1, GAD1, NANOG, SOX2, SLC32A1, SLC17A7, DLG4, GPHN, SLC35A2
